Gene lists read by software from the paper's tables and supplementary files (Rummagene). Names were converted to human gene symbols, whatever the organism studied; row order is not kept.

Genes (12): AKT3 APAF1 BCL2 BRAF CDK4 CDKN2A KIT MITF MTOR NRAS PTEN TP53
Column: cin-2011-121.nxml--Gene
Caption: the primary amino acid sequence in order to decrease the predicted vulnerability to UVB (**Table 6**)  Synonymous codon substitution can decrease predicted UVB vulnerability of genes implicated in malignant melanomaFRAP1NRASAKT3MITFKITBRAFCDKN2APTENCDK4APAF1TP53BCL2

Paper: PMC3091412
